Paper: PMC13812433 (part 1 of 2)
Source: Rummagene, which extracts columns of genes from supplementary tables. Genes are given as human symbols even where the study used another organism, and not in the table's order.

Column: 42003_2026_11232_MOESM2_ESM.xlsx-tDMRs-symbol
Genes (32): LAT, PARVB, FGR, CLU, WDFY4, CD247, RGL2, CHLSN, RBM47, DOK3, FYCO1, CXCR5, CBFA2T3, CYGB, LAMA3, FES, PTPRN2, SPI1, RABEP2, ZNF385A, LIMK1, CD81, UBASH3A, FCER2, LPAR5, SLFN13, BLK, RABGAP1L, PRF1, NRM, ACRBP, DENND2D

Column: 42003_2026_11232_MOESM3_ESM.xlsx-DMPs_controls_vs_IOs_B_cells-overlapping_genes
Genes (1108): CUEDC1, BFSP2, FMNL3, STX1B, ARHGAP11B, CNPY1, NSUN7, LCP2, JAK3, UACA, ADAMTS2, ZDHHC7, ICA1, NRG1, TBKBP1, ICAM5, ERICH1, PCDHB2, SLC25A29, HMX3, GSDME, TGFBR3, KIAA1217, UFL1, FKTN, SHANK2, PLPP1, DGLUCY, BARX1, FAM178B, ZNF213, ABR, PBX3, GID4, CLDN5, S1PR5, XKR7, RIBC2, PRSS22, SMOC2, SH3TC1, LRMDA, PXMP2, RGS19, SDC4, SLC8A2, NSMCE1, ZFYVE28, SRARP, SLC45A4, RDH13, WNT3A, NKX2-6, CBLN3, GAL3ST3, SLC30A10, SCNN1G, TRIP10, SHBG, GCNT2, EHD1, F10, ZNF652, TMEM200A, NKAIN4, TLR3, PARVB, FAT1, RBFOX3, JAKMIP1, MRPL11, TSPAN17, WDR59, SIRT3, HEATR9, DDAH2, THEMIS2, AFDN, HLCS, CTSB, KLHL29, WDR18, DIDO1, KCNA1, SLC6A1, TGFBR2, SLC26A6, KDM4A, CD276, MAPKAPK5, CDS2, C1orf198, RAB37, GALK2, GRAMD4, EML2, ZFC3H1, C5AR2, SLC6A3, NETO1, L3MBTL1, PHTF2, RTF1, MFN2, HOXD11, RIC3, ZNF627, TNXB, PRMT2IP, ATP2B4, GREM2, ACTL7B, PLEKHA2, DENND3, MACROD1, BRF1, URGCP, RIMBP2, GNPTG, DAZAP1, PTH1R, PPP1R9A, CAPG, TIAM2, TNK2, PTP4A2, CPTP, SLC38A10, LRP11, MAL2, CTPS1, COLGALT1, CABIN1, HEPACAM2, CLCN7, IGSF21, TUBG2, CLVS2, SLCO4C1, MTMR7, PAPPA2, PAX2, SPAG1, RBBP8, ST3GAL4, GOPC, VKORC1, BCAS4, CYTH1, FKBP8, RTF2, HTT, ECRG4, EGLN3, GYS1, INPP5A, ASIC3, SLC17A9, VPS28, ARHGAP40, RUNX2, RNH1, BRAT1, GPR35, DLG1, RALBP1, PRSS50, SRGAP3, PHACTR2, TMEM51, CD81, TMC5, EFHD1, OSGEP, GNAL, PCSK6, ZBTB17, FBXO27, PNKD, FAM135A, ROR2, EIF2B4, ANKS1B, PRKCSH, POU2AF1, MS4A15, CCSER1, ZNF106, AQR, EMX1, BHLHA9, PDHX, HYLS1, KLF4, PGBD5, TRAK1, PICK1, CCDC27, LRP1, CD200, DOT1L, PRKAR1B, CPLX1, TRPC3, CACNA2D3, PTPRS, ARHGAP23, ITIH3, DYNC1H1, PNPLA6, CHP1, PKD1L2, NFS1, CYFIP1, LIPA, DGKG, COL4A1, SH3BP5L, PRLR, RALYL, RGS22, MEIS3, SULT6B1, SLC39A11, DLX4, PPM1F, PEX7, PLEKHA7, ZNF74, ARAP1, VPS52, CREM, MARCO, NSMCE2, NWD2, ECH1, SLC6A2, NEO1, INHBB, BHLHA15, ZBED3, EPB41L3, PHAF1, HHIPL1, TTYH2, PLEKHG1, FZD10, GFRA4, ZNF425, RSPO1, ELFN1, TERT, PYY, PRR12, VGLL4, CDIP1, ARHGEF4, GRID1, ANTXRL, ABHD2, CHRM1, WNT16, ADCY8, IGSF8, CUX2, SIPA1L1, SYCN, SARDH, LNPEP, SLCO3A1, KCTD5, ARRDC4, ATP11A, RGR, CSRP2, DLC1, OARD1, KCNJ3, GATA4, EPAS1, KCNE1, SH3BP2, RAP1GAP, RIMS2, RGL2, PHLDB1, ACTL6B, NUP210, RALGDS, PKNOX1, ALPK1, SMG6, KCNQ1, TNS3, TRERF1, PRDM16, BCL11A, FASN, PTPRN2, PTPRG, RIPPLY3, CASZ1, SGPP2, AVL9, PHLDB2, BAG6, GSDMB, USP38, USP10, CALCB, GFI1, VANGL1, CDK6, PIP5K1B, LCP1, ZSWIM4, POC1A, DSTN, GNAS, HIPK2, DST, SETD1A, MAD2L1BP, CLDN18, TUBB2B, RAB11FIP3, DNAJC5B, SPIDR, FZD5, SLMAP, PRKACB, ARL4C, UTS2, IL18RAP, FYCO1, LARP4, TMEM179, ZNF775, HAL, GPAT4, DYSF, CDK15, ZSCAN1, LTBP4, TBX4, PRKCE, CPT1C, PLEKHB1, ZSCAN18, USP22, C11orf21, JAK1, CDC42BPB, LHX4, ACP2, YES1, FABP7, SGIP1, CNNM1, AP1M2, MYH7B, MAP3K14, GGA3, DFFB, DDX17, TUBGCP2, CAMKK1, UBXN6, AMPH, TRIO, DRC11L, PLS1, HDAC4, PTPRJ, DSG1, RAC2, BIN3, METTL24, CRB1, ACTL9, KCNH6, ZNF512B, CACNA1H, ZNF444, SHISA5, TTLL9, STON1-GTF2A1L, GATAD2A, PRKAA1, POU6F2, SPPL3, TSPAN9, CDH3, FAM162A, GRIK4, BCL3, EXOC3, COL6A2, LBR, KRT12, NAA50, ACBD6, TFAP2C, CHLSN, CD4, GRM7, PTPN3, CCDC88C, PACS1, CTSL, CDYL2, ACTA1, TRIM36, PPP1R12B, MECOM, CHD3, PAX3, HSD17B3, CYRIA, AGXT2, ARHGEF3, PKIG, CELSR1, AIG1, PEX5, HTRA1, RNF150, TNIK, CAMK2B, RRP12, ZBTB20, CLNS1A, ATP8A2, CPEB4, MYO3B, TUSC1, CDC14A, SERTM1, GPRC5B, SLC39A4, ZNF710, JARID2, NEK11, TSNARE1, RAB3IL1, DSC2, SSBP1, MYOM2, UPB1, EGFLAM, FOXRED2, RGS8, RNASEH1, TAFA1, YPEL2, MTRR, GABRD, RAPGEF4, NOD1, CYTH3, TBC1D19, EMC4, MVB12B, MYOD1, WSCD2, ARSG, ZNF536, CELSR3, MPHOSPH8, FAM81A, TSPEAR, ERFE, PCDH8, SEMA6D, NUDT7, TMEM132B, AK8, ADARB2, DAB1, SLC38A9, PAX7, PPCDC, ZC3H12D, COL20A1, CCHCR1, FBXW7, TENM3, RASA1, KIF26B, CPNE3, RBMS1, SPRED3, CCDC83, LMAN2, ALG1, CADM1, TP73, ATP2B2, FBH1, CBFB, ZFPM1, LYRM4, GLTPD2, FARS2, GPR12, IFT172, PKD2L2, STPG1, MYBPC3, OTX1, BCL9, EFS, SPTBN4, KCNMA1, PRPF31, RPH3AL, HEXD, FMO2, SAE1, C10orf90, ZNF648, CAPSL, KCTD6, DENND4B, AGAP1, RND3, ASAH1, DUS2, DUSP22, TACC2, HECW1, COL18A1, FGFR2, LRP6, DAAM1, ASRGL1, CDH11, GALNT18, PLXND1, MOB3B, ACBD3, SPATA20, ESPNL, ICE1, BASP1, CSGALNACT1, ADGRA1, SEMA6A, EFCAB6, TOP2A, VAT1L, VPS72, ANKRD11, IQSEC1, WNT5A, COL13A1, HAPLN1, MYO18A, LYRM7, TRIQK, TBX5, B4GALNT3, SHANK1, STAMBP, DPEP1, SPATA2, MGAT5, DGKA, TBX15, TG, CBFA2T3, FNDC10, CAMK2G, TRIM29, BANP, SLC22A2, ZNF595, LRIG3, SORBS3, RASA3, CHL1, ZNF782, ZNF517, GALNT1, CLSPN, TMPRSS2, ZC3H7A, TENT4A, SYT6, BTBD3, UVRAG, LYNX1, NUMB, SDF4, NFATC1, KNDC1, CFAP90, MBOAT7, DDB1, SORCS2, ROBO3, NEURL4, XPO7, LRRC31, AGBL4, RPL14, FOXK1, FOXO3, SNX2, VRK1, RNF44, STXBP6, MRPS22, FGF8, NDN, TEKT3, SORBS2, WDR37, NFATC2, CAMSAP1, CUL9, DLGAP5, PAM, LMNB2, EEF2K, SGK1, KLHDC8A, NDUFB2, VPS53, RCN1, C6orf89, NCKAP1, DLGAP2, THOC6, RABEP1, MYL12A, PROM1, CELF4, TGOLN2, DNMT3A, LSAMP, DPF3, SLC16A7, AGO1, RNF19A, GFRA1, ONECUT1, PRKG2, NELL1, TBC1D22A, DOK7, EPHA10, CLEC16A, BNIP3L, POGK, URAD, SPMIP6, WBP2, ZEB1, RPTOR, PLEKHH1, ARMH3, ZEB2, SGMS2, SLC4A11, SMC1B, NEFL, SMIM12, KCP, INTS1, ADAM8, PAPLN, FLT1, SIPA1L3, EVA1A, DOCK1, B9D1, RGS6, METTL4, DISP3, LRPAP1, TMEM52B, TRMU, NXPH1, MAGI1, EEPD1, SLC35F4, UBR4, KANK1, PTCD2, MEGF10, CAMKK2, METTL22, SUN1, KLHDC4, RGMA, NOVA2, DUSP15, SLC9A3, IL2RB, SSTR5, SHISA3, SSH1, SP8, SCAND3, CDC26, RERE, FAM32A, CKAP4, DENND6B, SAMD4A, WNT6, SLC1A5, JAML, NPBWR1, MVD, TIGD4, TMTC1, HOXD10, C1orf159, NSG2, CRIP2, CDC37, EBAG9, NCOA2, RPS29, LMX1A, LIMS2, METTL21A, ELP2, TRIM55, KRT7, TRPM5, CAVIN1, SGMS1, DAB2, CYRIB, ISG15, NOTUM, SEL1L2, PAX5, SIL1, MGAT5B, TRABD2A, NCK2, AACS, STK11, TMEM107, ZBTB45, GPT2, KCNJ15, UBE2H, CREB3L3, TMEM165, MARCHF7, RBP7, IL2RA, INTS9, SEPTIN9, MYO16, ADD1, KIAA1614, EYA2, SLC22A3, CD14, CACNA1I, FXYD6-FXYD2, CADPS2, IFT140, LRRK1, CRTC3, SOX11, ALPK3, TTC39B, TOMM40, KRT28, ZNF93, PNMT, FLNB, SEMA6B, PIGU, CHRNA3, GPR6, CD6, FAM78B, NIPAL1, RHOH, IL17RD, EPHA8, KCNH2, F7, ANAPC10, GDAP1, C2CD4A, UQCC6, PIEZO1, ZDHHC14, WSCD1, KCNN3, SIDT1, ATXN1, LTBP3, ZNF550, PLPP3, SLIT3, PFKP, HSBP1, ADD3, CR2, MAP4K1, MDM4, PIWIL2, SCARF2, DGKI, CEP170B, ZNF562, COX7B2, FIP1L1, CDH4, MFSD1, SLC25A28, PLAGL1, TRIM35, TMEM181, NDUFA8, PKNOX2, TRAPPC12, DNAI3, ADAM15, CSNK1D, SH3PXD2A, NKX3-2, TRA2A, ELAVL3, SPNS3, SLC48A1, SPSB1, KHDRBS3, CLMB, SLC22A5, TENT5A, ALOX5, MYADM, IGDCC4, WNT7A, KLHL22, CCDC200, GNA12, ADGRL2, EEF1B2, SPOCK1, EPHA4, FMNL2, NTNG1, STAC2, CUX1, CWH43, CKB, CCDC141, REG4, CYFIP2, HUNK, GNAI1, NXN, PRKD1, KIAA0319, NTM, OPCML, GRK5, TMEM150C, SORL1, FIBCD1, MDGA1, CLEC14A, MAPK4, CCDC136, ARID1B, MAPK8IP3, RGSL1, DPYS, ETV1, NBEA, MICAL3, IDUA, HACD4, EPS15L1, CAMK2D, SDK2, POR, MCAM, TNK1, GADD45G, SLC38A12, CYREN, PRRC2B, SLC44A2, GFOD1, ENTPD4, C1orf21, HMBOX1, MRPL18, SLC9B2, PLBD2, TARDBP, KCNJ4, PDK4, KAZN, DOK5, FYN, TNFRSF10C, WDR27, STX8, LIMK2, MFAP3, NR2F2, AADAT, SDK1, IGF2R, COPS4, IMPG1, SLC22A24, DPYSL4, COCH, SHE, CNNM2, GALNT9, CHODL, GHR, ASIC2, MGMT, BAIAP2L2, TBC1D17, RD3, GPN3, MAGI2, DNAH8, HDAC7, RBFOX1, BEST2, MLXIP, DGKH, GLI2, PAICS, S100P, DCTN1, MAEA, GOLGA3, UBE2J2, IRX3, ICA1L, SPACA1, ARNT2, SACK1A, GRIN1, ST6GAL2, EML1, ITPR3, CTNNA2, ATAT1, FBLN2, IL16, AOAH, PTPRE, MAML3, CACNA1C, KCNK2, MALL, HLA-DQB2, TRAPPC9, BZW1, KDM4B, CNST, SKI, IGSF9B, MRPS35, BCAP29, NPY1R, AKAP13, TUSC3, PEX11A, TMEM132D, CPEB1, PACRG, TBCD, MUC12, TJP1, SIRT5, STX2, TFAP2A, CELF2, ARMC2, SEMA3G, DHRS7C, PHF21B, PATL2, LHX2, CD72, MYCBP2, FCRL3, ABCA1, FOXL2NB, PRRX1, CSPG5, ADGRB1, CASKIN2, MPPED1, PDXK, CREB3L2, GLIS1, FAR1, PRKAG2, GRAMD1B, NHLH2, KCNB2, CFAP92, OXT, SCUBE2, SLC35D4, WNT2, SNX8, ACRBP, SFMBT2, PPP2R5E, MORN1, CACNG6, FRMD3, OOEP, KRT86, SKOR1, GLDC, MOCS3, VAMP2, MAP4K5, FCMR, CRTAC1, MAPT, ZSWIM5, SBSPON, MAP3K5, CNTN1, PMEPA1, TTC7A, ARHGAP26, CCDC154, VPS37B, PPP2R5C, RAPGEF1, DIP2C, PACSIN2, RGS20, SNX29, GLRB, NLK, SRRM3, TRAF3, KLF12, WNT2B, MET, BLCAP, PLA2G4D, KLK2, TUB, HELQ, CHD9, RPH3A, MARCHF3, CARD14, PEBP4, RPS15, CKAP5, PDLIM3, ZBTB32, KIFC1, WNT5B, DRD3, NRXN1, SORBS1, PLOD1, C14orf132, METRNL, GABRG3, RERGL, CLYBL, NR5A1, PLD5, UBE2O, TESC, ZFP64, PHACTR3, SEMA7A, COTL1, KIF26A, PROX1, NRCAM, NELL2, PLCE1, CAV3, EIF2B5, TTYH3, MAD1L1, BCL11B, CACNA1A, TTLL5, SLC25A26, NOP2, PTPRT, KLHL11, SGCE

Column: 42003_2026_11232_MOESM3_ESM.xlsx-DMPs_ITPs_vs_IOs_B_cells-overlapping_genes
Genes (975): PRTN3, HMG20A, LSAMP, RERE, BTBD16, OCA2, TRIM47, MARCHF4, LHX1, NEK8, HPCAL4, SPC25, KL, STAG1, ZNF512B, CACYBP, MYO7A, TENT5B, SYN2, TRIM35, RUFY4, RACGAP1, RBBP8, TAF12, ABCE1, TOB1, C2orf76, NEO1, PDE4D, PIGP, GGCT, ADGRB2, MYL5, PNMT, DNASE1L3, ANKRD40, VPS13D, POU2F3, TMC8, IQSEC1, ST14, PTPRN2, CSMD1, TMEM243, CHMP7, CCNP, ARL6IP6, CDIP1, PLAT, ANK2, SOX5, PYM1, LMNA, ZDHHC14, DLGAP2, KIF26B, SELENOV, ZDHHC7, SEMA6B, SLC39A11, NR4A2, SLC6A17, FYCO1, HLA-DQB2, OVOL2, TOM1L2, ATP1A3, TOX2, SYBU, RUNX1, ADAM15, CBFA2T2, ABCC3, ADAM8, EIF4G2, RAB11FIP4, ZNF316, NOM1, XKR6, SELENOO, MNT, GAS7, SCAMP5, BRI3BP, TUBB6, RASGEF1A, NOP56, SAP30BP, STK35, SPINK4, NXPE3, TAF4, PAG1, PIP4K2C, FBLN2, MAD1L1, WNT3, HDHD5, BCL2, HIGD1A, CYP24A1, CAMK2N1, FAT1, RECK, NFIA, HRH3, AMOTL2, TMEM107, AMMECR1L, SLC25A45, TNFRSF8, ZNF365, CSNK1E, PDGFA, SRC, EIF4G3, NR3C1, DNAJC19, GPR153, EEIG1, SLC8A2, WHRN, CHST2, ROBO3, IGFBP5, SLFN12L, PTPRT, PKNOX1, ELOVL3, TMEM45B, ZNF710, ALPK1, CHP1, USP39, UQCC6, IL12RB2, GLUL, CCL28, ZNF683, PIPOX, GATA4, EPS8, TSPAN11, ZEB1, TRIM44, URGCP, FBXO32, GMDS, LRCOL1, EPHB6, MLXIP, FAM171B, SEMA7A, ZAP70, CACNA1C, PTPRS, MAP1B, CACNB2, CRACD, TACC2, BRAT1, ADTRP, PTPRJ, ZNF98, TIMM50, VPS35L, PTP4A2, TNFAIP2, CHD9, MYH3, IFT20, AIFM2, PKD1L2, GATM, XYLT1, CCDC77, NADK, ADGRA1, PPFIBP2, NOS2, RCCD1, ENO4, MMP11, B3GAT1, LMF1, TNN, CYB5R3, GALNT9, INPP5D, ZC3H7B, EPB41, GSTP1, SNX29, RBM6, PHACTR3, MFAP5, HDAC9, ZSCAN10, GRB10, COL9A3, LY6G5C, SEC24D, PHTF2, ACE, NRTN, MYBL2, MYO1C, PRDM15, SUSD1, DUSP15, BCL9L, HTT, ARF4, VXN, SDCBP, FAM3B, MPG, EPHB1, ACSL5, PTDSS2, CHI3L2, SAMD12, KIF3C, TMEM132B, RB1CC1, PNMA2, SEMA6A, MBP, ARL11, L2HGDH, MRPL12, LRAT, TMCC1, PTCH1, PMP22, CLDN4, ATP6V0A2, LRRFIP1, IKZF2, GOLPH3L, TBC1D8, TTLL11, KCNN3, CDCA5, GRK6, SEMA4B, TPX2, POLI, RMI2, TNC, HSPA1L, NKX3-2, STOML2, RAP1GAP, GNAS, NDRG1, CAMK1D, NRG2, KCNK17, GDI2, DNM2, GRAP2, PTER, ASTE1, PLAG1, CDK6, STEAP2, EPS8L1, PDLIM1, TDRD7, MBD4, OXCT1, MYO9B, EEF1B2, ATP8A1, BICD1, RIN2, CPLX1, HNRNPUL1, DHRS12, ZNF462, PFDN6, CLDN16, SLCO3A1, G3BP2, TOX, MYBPC3, HSD11B2, SORBS3, ONECUT1, F2, STIM2, CTIF, VPREB3, LAMA5, KLHL14, LYPD5, ADD2, ENO1, SV2A, ABHD2, SMARCA2, MIDEAS, BICD2, PELI2, GABRB1, ING1, ISYNA1, ANKS1B, TLX2, GSDME, INPP5K, ZNF425, DTNB, SPATA16, USP44, DLG4, ARID1B, PRDM1, ADGRG6, QTGAL, VPS26B, PRKAR1B, ELMO2, RBCK1, GPD1, MT1E, CFAP144, LRP1, PLAGL1, LINGO1, ASB2, SRCIN1, SDC3, DDR1, CFAP410, SOSTDC1, CHCHD6, AUTS2, ASCC1, ZBTB7C, FAM167A, LRWD1, GNL1, TCF4, RPH3AL, GLIS3, FICD, RUFY2, CAPN2, CTR9, CD82, MAFA, MACROD2, GPR55, ERICH1, MAEA, ZNF76, ADAM19, GIPC2, FAM131B, EIF3E, KAZN, BNIP3L, CEP290, EPHA3, GLIS2, DAZAP2, VSTM2A, APLP2, CBS, DGKZ, TG, ALX1, AP1G1, ALDH3B2, S100A4, SDK1, ADCY2, ZNF879, NAA30, GRK5, LRIG1, AMD1, LRRC8E, ACSL1, CPSF2, MED4, ABR, MAML2, RASGRP1, ARHGEF10, OGFOD1, ZNF488, EPB41L3, SMCR8, LMLN, USP22, OSBPL10, TMEM59, TH, GABBR2, SPRED2, SLC22A17, BTBD9, CCDC12, RUNX2, PDE6D, RAB35, TMEM145, KCNA2, CYP46A1, SLC16A3, CSMD3, PTPN2, GPR6, MORN1, PROKR1, TMEM132D, PTBP3, SORL1, BCL11A, C21orf58, PTGFR, SSBP3, ETV5, CNR2, KCNT1, CNBD1, MUC4, PREX1, ISLR2, NFATC4, DLX5, KLF12, JMJD1C, CSF1, FAH, RXRA, MTSS1, COL23A1, EPAS1, NEU1, MAN1C1, MAP4, MSI1, ZBED4, ADAM29, PTK7, GRM2, PXK, C1orf122, CES1, ARID4A, SMIM43, WDR47, RIMBP2, TGDS, DDX10, RFC1, FOLR2, NUDCD3, MSRA, ROR1, ATXN1, SLC45A3, FAM163A, RELT, ATP2A2, ABHD6, TP73, SCARB1, NKAPL, CREG2, DNM3, KLHDC4, PPP1R12C, ZNF516, OSBP2, HHIPL1, ZC3HAV1L, GFRA1, PRKD1, PPP2R2B, ABCC11, MYLK3, SLC7A8, ADGRD1, RNF166, GABBR1, HSD17B14, IL2RB, NELL1, NPAS3, DIP2C, SLC9A5, MXI1, GTF3C1, GUCY2D, DEAF1, KDM6B, CPNE5, ATP1B1, CNOT6, ITPKB, RBM27, PLEC, KLRG2, DDHD2, WFDC3, IL20RA, TTLL9, TMEM8B, PGGHG, CAMK4, AGAP1, VPS36, CDC42BPA, ANKRD24, GBP5, SYNJ2, ACTN1, FOXD2, CYGB, HDAC1, ZNF589, VAV3, SERTM1, CNP, PAK1IP1, CHPF2, HIVEP3, MACIR, URI1, KLF4, NXN, WNT7B, TTYH3, MROH6, MTG2, ANKRD46, SPRED3, DGLUCY, MEGF11, PPA1, MOB1B, KREMEN2, NFATC1, IL2RA, PTPN3, LGI4, CXCL12, XPNPEP1, TNRC18, CHFR, NBR1, MAVS, INAVA, CYTH1, PIGL, TSC22D1, ZFR2, TTC39A, CD81, MYH7B, SEC16A, ARID3A, GKAP1, RAB30, RREB1, UQCRC1, FAM81A, ITGB7, NELL2, STARD13, SLC9D1, LDLRAD4, FH, ZFP57, MRPL23, NEDD1, METTL13, MOV10, SLC1A6, DRC4, AOPEP, ELP2, INTS1, C8orf82, CLPTM1, SLC16A13, EXTL3, ADORA1, GPR39, OPCML, ELF1, SNUPN, RCAN1, RUMY1, MSI2, SLC4A3, ZSCAN30, NOP9, PDE8B, ATP10A, ACSS1, SDK2, RNMT, AIF1L, CUX1, HMBOX1, EIF2B5, MCAT, FOXP4, NR4A1, UNG, ANXA6, YBX2, ARHGEF3, PLTP, MICAL3, PPFIA3, PTGFRN, C5orf47, NPHP4, HIPK2, OR2I1, ZC3H7A, RNF212B, ACOT2, KCTD1, STMN2, COL20A1, TBCD, NUDCD2, FSCN1, GRIN2C, EFHD1, CHST11, SMAD5, SORCS2, MLLT6, ZNF865, TANGO2, RIN3, CEP72, LILRB4, YWHAZ, BCAS4, RAB20, CCDC136, KRT12, HLF, BTBD19, TRAF5, FXYD6-FXYD2, GALNTL6, SH3BP2, AP4M1, CD52, KLHL21, TLX3, CADM2, CACNA2D3, SLC45A4, CFAP54, TNIP3, L3MBTL1, CAV2, SLC1A2, LHFPL2, MMP20, PTGIR, VWF, LTBP3, PEX11A, IER2, DNMT3A, AFDN, DLL1, PVALEF, MATN1, VDR, TRMU, TEC, TMPRSS2, UMODL1, INHA, LITAF, BCL11B, ZNF280B, RAB23, SLC23A2, RAD52, SLC6A19, DTX1, DLGAP3, WDR86, KIFBP, FAM110A, SLC15A4, FOXF1, CPM, STUM, EPB41L2, EMC8, PRSS50, CARD9, GNB3, GNAI2, PLA2G4D, CDC37, ADGRL3, EPN2, MAN2A2, GLT1D1, CNR1, ITPR2, CHST8, SH3TC1, SUN2, L3MBTL3, RPS14, CACNA1A, NDUFC1, PSIP1, EMILIN2, NLRP6, SCAND3, NT5DC2, PRKAG2, PLCL2, RFPL2, DOCK9, C16orf95, ANK3, TTC12, GFOD1, LZTFL1, NLRC5, MAPK13, TOPORS, ZMAT3, CFAP73, PLCH2, TXNRD2, GRWD1, RASA3, DAB2, LRRC43, WNT9B, BAIAP2L2, LPP, ZEB2, NT5E, GDF7, GALNT6, HS3ST6, C2orf42, ZFPM1, C2CD4A, CPS1, CACNA1E, GPR107, CD70, C1orf174, WDR82, SSPN, ICAM3, MEIS3, MYF6, WIZ, SLC25A26, GXYLT1, ZNF550, PIK3CD, EDN2, PDPR, RTF1, YPEL2, NFASC, ANO1, ARHGEF1, GPT2, IQCK, MGST3, GPC2, SEPTIN9, UBXN11, CELF2, ENO3, NAT10, SNTG1, UBE2I, PAPPA2, ACSF3, CCDC6, STAG3, HSPG2, HNRNPD, NAXD, KCTD8, ZNRF3, CILP2, METTL4, PYY, JPH1, ZNF692, SNX9, CACNA1H, SPON1, CNGA4, LRRC15, GRB2, COL8A2, NAE1, KCNQ1, VSTM2B, LMNB2, EME1, RBMS1, MAP6D1, PRKCD, KNDC1, GNG4, RIPOR2, ETS1, CNNM2, NOL3, RGS6, PDE4B, ZMAT5, HPCAL1, TRAPPC9, SMG7, ISOC2, RABEP2, MAPK14, AMER2, VAV2, PCNT, SPDYA, HDAC4, VPS37B, UBQLN1, CTDP1, LBX2, KLF13, SDHC, RARA, CCNY, FZD7, RIPOR1, ACVR1, CLASP2, DLGAP4, LARGE1, HR, IST1, IRAG1, KCNQ4, TAC3, CCL17, TPST2, ZNF300, COL27A1, CASP10, RBFOX3, DOK7, SHANK1, ZFYVE28, MYC, RPTOR, SYT1, JPH3, GALNS, MGAT5, JARID2, FAR1, GNAL, TNNT1, SMARCD3, RACK1, COL4A1, TYW1B, SCRG1, SLC6A6, STX2, FOXK1, BACH2, MYO1E, DENND6B, CCDC106, KIFC1, MGRN1, PRKCE, SMIM14, DYNLL1, EXOC3, GREM1, KCNJ12, TYRO3, SPTBN5, CISD3, DISP3, EML2, RHOF, MINAR1, CXXC5, PLA2G15, PHGDH, CUX2, VPS37C, DTD1, FGF18, SPATS2L, XAF1, SLC24A4, TBXAS1, GTF2IRD1, ATP5PB, NEFL, PIM1, CREBBP, PEX2, DUSP22, CDC14A, ZNF251, ADD1, PI4KA, FANCA, SPIDR, CDKN1C, ERFE, LGMN, PFKFB3, AFG1L, PDE6B, CYFIP2, SYNE1, PLA2G2F, MEIOB, CYP26C1, LHPP, FBXO5, NRM, THSD1, GFER, C2, GAL3ST3, VWA8, NCK2, AOX1, BAZ2A, TRMT1L, SLC6A12, TEX2, RAPGEF5, DERL3, CCL4L1, RNLS, RDH13, DAP, PXMP2, KANSL3, FCER2, KLHL29, ZNF536, KSR1, ILDR1, SHROOM3, FOXL2NB, ADAP2, ECE1, SELENOM
